Source: Rummagene, which extracts columns of genes from supplementary tables. Genes are given as human symbols even where the study used another organism, and not in the table's order.

Genes (5): ADCY3, FTO, LCORL, LEP, LEPR
Column: 41467_2019_12308_MOESM5_ESM.xlsx-Sheet1-Nearest_gene
Caption: for each time point using an additive genetic model (Fig. 2 and Supplementary Fig. **1**)  Supplementary Data 1

Paper: PMC6773698
